Paper: PMC9456176
Gene lists read by software from the paper's tables and supplementary files (Rummagene). Names were converted to human gene symbols, whatever the organism studied; row order is not kept.

Column: ijms-23-09911.nxml--Gene
Caption: abundant in the plasma of non-relapsing HL patients (t-test, p-value < 0.05) (Figure 2; **Table 2**)  Differences in the abundance of proteins in the plasma of patients by HL status (relapsed vs. non-relapsed) in the exploratory cohort (p < 0.05)KRT1KRT2SERPINC1IGLL5IGHMLGALS3BPJCHAINACTG1APOA2CFHR5C1SFGGIGHA1CLULTFVTNAPOECRPAPOL1CPF2FGAAPMAPC4BPAAPOA1F5PON1C4BCFHIGKV3-15ITIH2THBS1IGKV3-20SAA2IGLV3-25PLGIGHG1APOA4C1QBTFIGHG2SERPINA1HPAHSGA2MIGLV1-47
Genes (38): A2M, ACTG1, AHSG, APMAP, APOA1, APOA2, APOA4, APOE, APOL1, C1QB, C1S, C4B, C4BPA, CFH, CFHR5, CLU, CP, CRP, F2, F5, FGA, FGG, HP, IGLL5, ITIH2, JCHAIN, KRT1, KRT2, LGALS3BP, LTF, PLG, PON1, SAA2, SERPINA1, SERPINC1, TF, THBS1, VTN
